Paper: PMC11169969
Gene lists read by software from the paper's tables and supplementary files (Rummagene). Names were converted to human gene symbols, whatever the organism studied; row order is not kept.

Column: bjgpopen-8-0129.nxml-Table_1-Unnamed_0
Genes (12): ST13 ST7 ST14 RECK CD82 DENND2B KLF6 IL24 MMP11 CADM1 CRYBG1 SDCBP
